Paper: PMC7181688
Gene lists read by software from the paper's tables and supplementary files (Rummagene). Names were converted to human gene symbols, whatever the organism studied; row order is not kept.

Column: 41467_2020_15855_MOESM2_ESM.xlsx-Figure_1g-Unnamed_15
Genes (10): CXCL12 CXCR4 IL13 CCR3 IL6 IL17A IL9 CXCR2 IL21 IL4
